Source: Rummagene, which extracts columns of genes from supplementary tables. Genes are given as human symbols even where the study used another organism, and not in the table's order.

Genes (6): CD83 CD1A CD86 CD80 CD14 CCR7
Column: 1479-5876-4-36.nxml--Marker
Caption: DC phenotype characteristics are shown in Table **2**  Surface expression of DC markers in infused DC*CD1ACD14CD80CD83CD86HLA-DRCCR7

Paper: PMC1562447
